Source: Rummagene, which extracts columns of genes from supplementary tables. Genes are given as human symbols even where the study used another organism, and not in the table's order.

Genes (5): RPS15, RPS16, RPS17, RPS18, RPS20
Column: ao5c06387_si_001.pdf-4-S13

Paper: PMC12392181
